Paper: PMC12974462
Source: Rummagene, which extracts columns of genes from supplementary tables. Genes are given as human symbols even where the study used another organism, and not in the table's order.

Column: pnas.2503728123.sapp.pdf-0-Gene_Symbol
Genes (10): A4GNT, ABO, B3GAT1, B3GAT2, B4GALNT2, CHST1, CHST10, CHST2, CHST3, CHST4

Column: pnas.2503728123.sapp.pdf-1-CHST4
Genes (11): CHST4, CHST5, CHST6, CHST7, CHST8, CHST9, FUT1, FUT2, FUT3, POFUT3, POFUT4

Column: pnas.2503728123.sapp.pdf-2-FUT4
Genes (11): FUT4, FUT5, FUT6, FUT7, FUT9, GAL3ST1, GAL3ST2, GAL3ST3, GAL3ST4, ST3GAL1, ST3GAL2

Column: pnas.2503728123.sapp.pdf-3-ST3GAL2
Genes (11): ST3GAL3, ST3GAL4, ST3GAL5, ST3GAL6, ST6GAL1, ST6GAL2, ST6GALNAC1, ST6GALNAC2, ST6GALNAC3, ST6GALNAC4, ST6GALNAC5

Column: pnas.2503728123.sapp.pdf-4-ST6GALNAC5
Genes (8): ST6GALNAC5, ST6GALNAC6, ST8SIA1, ST8SIA2, ST8SIA3, ST8SIA4, ST8SIA5, ST8SIA6
